Paper: PMC8435784
Gene lists read by software from the paper's tables and supplementary files (Rummagene). Names were converted to human gene symbols, whatever the organism studied; row order is not kept.

Column: Table_2.docx-0-Immune_Checkpoint
Caption: as shown in Figure 4C. There were also consistent results across other immune checkpoints (**Table S2**)  Click here for additional data file
Genes (23): CD86, CD70, CD80, TNFSF15, CTLA4, NRP1, CD27, IDO1, CD160, PDCD1LG2, TNFRSF25, LAIR1, ICOS, CD40LG, CD48, TNFSF4, VTCN1, ICOSLG, LAG3, PDCD2, KIR3DL1, CD244, CD28
